Paper: PMC12097036
Gene lists read by software from the paper's tables and supplementary files (Rummagene). Names were converted to human gene symbols, whatever the organism studied; row order is not kept.

Column: ADVS-12-2415384-s001.xls-Key_Diff_RNA-ID
Genes (1440): SPG21, ARSD, PRELP, RIN2, MGST1, TOP1, DNAJC21, CBR4, ACTR3C, ANKRD10, USP33, USP45, TACC2, ACVR2B, MTMR11, SHROOM2, LPCAT2, OSBPL3, ABHD5, AP1S3, NFKBIA, AHI1, NSD2, MAST4, SKAP1, ZSCAN5A, SLC2A9, POLR2J2, TNFSF14, RAVER2, MXD3, CRIPT, USP31, CACNA2D1, RPE, GNPDA1, NUCKS1, MYRIP, RASSF4, DNHD1, FBRSL1, UNC93B1, ME3, NBPF9, ZMYND8, RAD52, MTREX, SVIP, AGTPBP1, ASXL2, SNTB1, OR2AG2, SLC44A3, ZNF487, RALY, NTN4, CCDC149, CLDN11, ING2, RBMS1, RIPK2, NFKBIZ, ADRB2, RPS6KA2, NUDT19, CYREN, RNF145, MDM4, RCBTB1, ABHD15, STX3, PRUNE2, TP53I3, DHRS12, ZNF124, MARK1, TRPV4, KRT19, ACAD9, SLC44A1, RNH1, TMEM164, CLEC14A, RAB40A, SPATA31G1, CYFIP1, COBLL1, FLVCR1, AVL9, PAAF1, SIPA1L3, CDC42SE2, VWA5A, LAMC2, ZBTB20, CDRT4, CERS4, LAMB1, ZNF718, SH3BGRL, BACE2, WDR33, NDFIP1, PDE4D, ADAT1, TREH, GLS, ERGIC1, RPIA, FNTB, MCF2L2, ZNF831, ZBTB4, RELL1, RC3H1, HLA-DPA1, IRS2, SQOR, PICALM, ZNF678, RPAP2, MSANTD4, PSMB9, PHF12, MICAL3, WDPCP, PNPT1, HS1BP3, GPHRA, GM2A, ZC3H11A, RCAN2, BORCS5, PCM1, SLMAP, TBC1D13, APTX, TSEN2, CCNY, SLAMF6, CASP8, SLC38A3, KLHDC10, CGGBP1, AMZ2, GPR135, THEMIS2, RNF19A, CALD1, TRA2B, SLC3A1, SLAMF1, PTPN12, SIM2, TSNARE1, DLG2, GOLGA4, PTPN9, QDPR, CEP68, ARL17A, RPTOR, YAF2, MCF2L, DBT, KLF8, NLK, DNASE1, MFGE8, VOPP1, ZNF518A, GPRASP2, PKN2, ALG10B, C7orf25, SOS1, SLC12A2, ANP32A, CEP72, TNK2, G2E3, IL2RA, VPS54, OPA1, ACOX3, SLC30A1, DCP2, BCR, XRRA1, STAT3, SH3RF2, PTPN1, RABEP1, ASTN2, MAPKAP1, PYHIN1, FRRS1, NACC2, PIK3AP1, ADD3, ZNF354C, SNX33, AXIN1, ANKRD13C, EIF2B3, PALLD, ARHGEF37, PRKN, VAV2, HIBCH, FOXP1, ADGRG6, ZDHHC20, TCTN1, FLYWCH2, NPIPB3, RRP1B, POMZP3, SLC39A14, NAGK, PTPN4, TPRG1, STYXL1, MAP3K5, MAP3K13, LMF1, AOX1, THEM5, REEP3, TMEM184A, ANKRD46, KIAA1217, NFASC, ZNF496, ZNF26, SLC47A1, DST, CYB561, TINCR, MGME1, SREBF1, SEMA4A, ITFG1, ASH1L, SUSD2, FRMD3, FAM120B, TACR1, ATL2, TP53TG5, HEYL, RBM41, CHD3, ASAP1, XPA, BMPR2, GCA, TRIOBP, AMZ1, ACKR3, EHD3, MAP3K14, CAST, PSMA6, SLC60A2, AIG1, AK3, BTLA, TSPAN15, ST3GAL3, ZNF141, ANKS1A, KIRREL3, RILPL1, TEFM, NAMPT, DMGDH, TNFSF8, FGFR2, IQUB, MDFIC, COX10, TEC, STING1, LINGO1, ERC1, CDC42BPB, SMOX, IGFBP5, SDHA, TCF4, UBE3C, SEL1L3, PDLIM1, D2HGDH, KATNAL1, COL4A1, PEMT, ZNF644, NCOA3, MTG1, NME5, GUCY1A1, RABGAP1L, NKPD1, LIMS1, RIPK4, KCNIP4, ENOSF1, TULP4, MXD1, IQCM, SYNPO, KRABD2, RAB4A, COPS7A, GRIP2, CBFA2T2, EDEM2, RAB2A, OCLN, SNX27, SPCS3, OSBPL10, RNF217, RPUSD3, MLLT10, FECH, FUCA1, HECTD2, KLF9, PTGDS, COG2, GPR35, IL7, PDE4DIP, RAB11FIP4, CDC73, KNTC1, TRPM2, FANCL, CNOT2, HMGB1, LOXL2, RIC1, TRIM69, PTPN21, LIMA1, RALGAPA1, YAP1, ZNF606, SNX19, KIAA0232, PDPN, VAMP4, LRRFIP1, CDK13, FLT1, PLEKHM1, CDIN1, ZNF786, ACOT13, MYO19, AFF3, STK11, C19orf47, BDKRB1, PDCD6IP, ACTN4, SLC30A4, SLC22A23, SCRIB, ZFX, LYPLAL1, TMCO4, FAAH2, ANXA11, PLB1, FBXL20, KRT80, LAT, CRK, PLXNA2, MAGI3, C2orf92, MCCC1, NDUFV1, SMURF1, DENND3, SUCLG2, NPIPB11, ZNF391, TXLNB, TMEM120B, PLCXD2, CDK18, UBE2D3, PDE3B, FARP2, ENOX2, CYP2S1, IFIT1, APP, PTCHD4, TTC12, ZNF750, MET, SORL1, ZNF438, ARMC2, ANKIB1, NCEH1, SIL1, MKLN1, RMND1, SPON1, THEM4, RASGEF1B, RAB40C, RAMP3, SLC38A6, NABP1, BNC2, KIF27, LMOD1, ST14, PDXDC1, MFSD11, RBM4B, BCAS3, INSIG2, PSMG4, KIF13A, EIF2AK3, ICOS, USP38, FOXA1, RBM28, TCF12, ELAVL1, KCTD12, DMD, SULF2, VASP, ADAMTSL4, PRDM1, UVRAG, TNFRSF13C, URM1, ASS1, ZFPM1, RMDN2, TSHZ3, DDB2, NFIC, LIF, SCP2, ARFGEF3, CTNNBIP1, LLGL2, PGCKA1, DNAJC5, SPINK13, CLIC6, ZNF43, NMT2, STXBP4, HDAC4, XYLB, OMG, BICDL1, PRR5L, ELFN1, VPS37C, MED9, TIGAR, PABIR3, ENO4, RAB27A, KCNB1, ZNF737, ZNF782, CAVIN1, ADAR, GTF2IRD2, SLC38A1, SLC9A7, HLA-DRB5, ZMYM2, HDAC8, FGGY, PRKRIP1, LRRFIP2, LMTK1, LARP4B, ZNF746, ABCC3, CNNM2, GSDME, STAU2, MNS1, IQSEC1, ADPGK, GPATCH2, ACSS2, GNA14, ST6GAL1, SH3D19, ZBTB16, ZBED2, ATP2B4, PLCE1, HHEX, REPS2, JPH2, FOXQ1, CPT1A, DNAJC11, CPEB2, NMNAT1, CHST12, SLC25A32, BCL7C, SCAP, LZTS3, ZC3HAV1, TMEM178A, RPRD1B, AP1B1, IQGAP2, LGR6, HAUS7, ZNF195, FOXD2, AP2A2, CCDC192, CYRIB, CCDC69, AQP11, GRAMD4, ST8SIA1, FGD4, OPHN1, CFAP210, PRKCQ, COP1, KCNS3, GDAP2, RNFT2, CNOT11, XPC, SMAD2, ZNF83, ZGPAT, GATM, C1QTNF3, TACC1, ABCC4, MACROD1, CCDC32, ZNF100, LYRM9, SKI, ATXN1, BCKDHB, UGGT2, HEMK2, RAD51B, ZNF562, PXDC1, ZNF254, TFCP2, TOM1L2, ZNF227, MRPS28, CLEC3B, EFCAB13, NBPF1, RASA1, KCNMB2, GRB10, ERCC6L2, ADAMTS17, BMP8B, PALM2AKAP2, BDH1, FEZ2, CTSC, POLD4, CELSR1, PARP1, CEP170B, GPR160, TNS4, DLGAP1, DOCK9, APAF1, LRRC4, GPR143, FAM3C, PCGF3, RSPH3, PPM1L, PRICKLE2, PRRC2B, PRKDC, WDR13, FMNL2, SH3TC1, CDKN2A, PLTP, ALOX5, PRRG1, ARHGEF10, BLTP3A, HS6ST1, ADNP, ESR1, MTUS1, SNX29, URI1, SCAMP2, SLC12A7, BTC, DIP2A, PDK1, THADA, BCL2L14, ZNF596, WDR37, ZNF808, R3HDM2, AKR1C3, UBTF, CCR5, AOAH, SAMHD1, KLHL6, AP5B1, TFCP2L1, KYNU, PSMF1, LIMK2, FMN1, TMEM229B, AQP1, RHOH, CTNND1, CSTPP1, ZNF35, RAB39A, ATAD1, CACNA2D4, GNLY, DUSP22, MECOM, DGKI, TLR4, FBXL13, DDHD2, SNX3, ICE1, ERICH1, CDC16, GPR146, FAF1, APBB2, MFSD1, SIPA1L1, RAB3B, RPL11, RFX7, PIK3R3, NPRL3, CDH13, PHF8, BCL2L13, POLQ, MLYCD, RIN3, PRKCE, ABCG1, ZFP64, IVD, ZXDA, SLC1A3, PRP4K, RERE, PTP4A3, SORD, PLA2G12A, FAM184B, LRP6, DLK1, IKZF1, ZNF354A, SPRTN, NIPSNAP2, MTCL2, LIMCH1, CFAP251, ZC3H12D, VASH1, ICA1L, DIS3L2, ITIH5, GLCCI1, RGMA, ZNF732, KLF15, ZNF638, CAMK4, EPB41L1, PLOD2, MBOAT2, CCDC88C, WDR70, PRDM5, TCAF2, LUC7L3, LRGUK, ZNF235, PARP10, HOXB7, FASTKD2, GGPS1, ANKHD1, RBM6, GNL3L, LRRK1, NUP210, PCED1B, RGS12, FRY, KHDC1, FIGN, NUDCD3, ALPK2, C12orf75, FTCDNL1, ARFGEF2, ERVH48-1, PECAM1, XG, SIPA1L2, EEPD1, MAP2, NFIB, SMAP2, SNX32, ARL13A, PEPD, MMP28, PCCA, ZNF207, IL10RA, CPM, AHCYL2, KMT2E, CCDC57, LRMDA, CST7, HDAC7, INPP5A, CPSF6, PAFAH1B1, MIPEP, ARNT2, N4BP2L2, SPARCL1, PPP1R3C, MTHFD2L, HBS1L, KCNC1, NFE2L3, NSUN6, CD53, ZXDC, SCN8A, GRAP2, PISD, CMSS1, CDC34, AP4E1, CYTIP, ACYP2, TNRC18, GTF2H2C, CYP2A6, RRAGC, LRP2BP, KAT2B, RUNX1T1, PRPS1, BICD1, NHSL3, ACP6, REXO1, SLC37A1, NHS, MAD1L1, RBBP6, NAV2, APOLD1, CD83, UNC13B, APBB1IP, INIP, RCC1L, STK3, DET1, KDM4C, DUS3L, LENEP, NUP93, SMARCA2, ATP8B1, N4BP1, FAAH, ST3GAL6, LGALS8, ARLN, ZDHHC1, SRPK2, C8orf33, TOP6BL, ATP2A2, CNTN3, SP140, ZNF91, PSEN2, VAC14, NCKAP1L, RAP2B, FHIT, NDRG4, SLC35E2B, NSMAF, SLC36A1, ANXA4, HECTD4, INPP5D, C3orf38, PLCL1, PEX19, RALB, MBD2, ZNF81, RNF115, CD46, CDR2, UTRN, HOPX, XRCC2, ANKRD11, MVB12B, GTF2I, PERP, RNGTT, CEP128, SLC22A4, CTSO, WBP2NL, NEDD9, NTRK2, CREB3L1, PDSS2, PCYOX1, ERI1, XKR6, SLC52A1, BRI3, IKBKB, SEC61B, RREB1, NFYC, RAPGEF1, ARHGAP12, MOSMO, ABCB10, AGFG2, HEY1, CCND3, SPATS2L, TMTC1, SPINK1, MLXIP, SLC25A4, ETAA1, TRAF6, ATP6V0A1, KANSL1L, SORBS2, IGFBP3, SETX, LRRN2, PPP1R12B, GFOD1, EEIG2, MRPL30, NOD1, ZNF841, SNAP25, TTLL11, VPS13B, ZNF107, PATL2, CHD6, IL7R, PLXNC1, KITLG, EPS15, UBR3, AP3S2, SPPL3, TAPT1, TBXAS1, PMFBP1, MRPL33, E2F1, OSGIN2, TAF1, ERCC6, UBE2E1, RALGPS2, H1-0, SDC4, OR2A42, SEC22B, NAB1, PMM2, LPCAT1, TSHR, AEBP2, URB2, CSNK1D, TMEM106B, TRIM26, SMCHD1, PUM3, DTNB, CEP85L, SIGLEC15, CDS2, SFRP2, SC5D, MFSD2A, TMEM138, KIAA1671, PPP6R3, UBAC1, HIVEP2, EEIG1, RPS15A, MYO5C, RPH3AL, CACNA2D2, FBXL17, COLEC12, USP25, PLCG2, RHBDD1, PMEPA1, CDK14, LHPP, LRRK2, REV3L, RCBTB2, CMTM7, EPCIP, AFF1, BLCAP, TNRC6A, PTPRN2, RAB33B, PDE4B, FSCN1, RAPGEF5, CES4A, CLTB, CELF1, ARAP1, FPGT, UBE2G2, ASCC2, PCNX4, CRLF3, RAD23B, CD200, ZNF680, TMEM45B, RBM5, DOCK11, PTPRG, CCR1, ARFGEF1, TAOK3, TTC1, TARS2, EVA1C, PPP2R5E, DPP4, SYTL2, MACF1, SGIP1, PDLIM5, RASSF2, RNASET2, SSU72, COPS8, AKR1E2, CNOT6, DAPK1, SP100, PRDM10, GSE1, CD84, RNF180, CCDC196, TRMT61A, CHN2, RBPMS, MED6, SLC38A11, STARD3, CABIN1, PTGIS, SNUPN, ZNF117, DAP3, HOOK1, RNF213, SLC25A25, RDH16, ZNF747, PKD2, RGS5, CES2, NEK1, TESPA1, USP10, SYNPO2, EML6, NECTIN3, NNT, KLHL27, PPP1R12A, ZNF287, TINAGL1, YJU2B, SPTLC3, SPOCK2, MYO9A, NFIA, ACER2, PLXDC1, ZNF430, OXR1, TIMP3, AKAP7, PHC3, BCL11B, RORA, GPATCH4, ARHGEF10L, SURF6, ANKDD1A, RAB10, ITGB3BP, SLC9A1, SPDYE3, PRSS23, PLEKHG1, CNOT4, PDCD1, CYP3A7, CENPT, FBXL5, TXNDC15, RAB11FIP1, AGL, TMEM123, ITPKB, GUCY2C, PRCP, NT5C2, RNF175, ZNF354B, SSH2, ALG13, SAMD12, CD8A, TMSB4X, TSPO, TRIM13, ACSF3, PPP1CB, CD247, WDR11, RPL24, RSRP1, CTBP2, ZNF251, NLGN3, CYBB, ZNF33B, LRRC37A, CASD1, MED7, CP, ALDH3B1, ETV5, DNM2, B3GNT2, NOCT, ZNF813, MTBP, ZNF780B, FAM222B, SNAPC3, AGAP6, GCLC, MBNL1, ATF7IP2, THSD4, CLPTM1L, BCL6, TTC17, TRIM61, PLPP1, FKBP1A, SLCO2B1, RNF170, TNS3, MBD5, ZNF367, SPTLC2, ZNF575, CDC42BPA, CCBE1, MAPRE3, VPS53, PBLD, ARHGEF18, SLC25A13, PDHX, TMEM140, CLEC16A, RNF149, ADAP1, SRSF10, CYB5A, ASH2L, TMEFF2, COA7, PTEN, ALX4, RASEF, CHLSN, OGDH, ATP1B1, ARIH1, CYB5B, SMIM8, TANC1, NPAS3, FBXO28, PPEF1, TTC7B, SASH1, PPARD, KDM3B, UBE2D2, PRKAB1, FBLIM1, PTK2B, ST3GAL2, ESYT2, CTDP1, CNR1, SLC25A51, ERBIN, DNPEP, PLAC8, CXCL8, PINLYP, RABGEF1, RANBP17, ZSWIM5, ZNF440, TJP2, SLC60A1, VEZT, SARNP, NCBP3, SPECC1, FAM120C, ETNK1, ZNF493, TRAPPC9, PAN3, PTPRF, LCA5, SUFU, DNAJC13, SPTLC1, BICRAL, ZBTB35, TPD52, KCNIP2, RAP1B, OSGIN1, ZC3H18, MSI2, NRP1, HSPBAP1, SYK, CSRP1, ARID1A, SMIM30, RND2, COL18A1, PKIA, CUEDC1, TBX1, GAS6, GIMAP5, SLA, CPE, SIRPA, CMIP, CDKN2C, RANBP3L, SPAG4, VASH2, C1orf21, ZNF33A, TMEM181, KANTR, WHRN, ACKR4, ENSA, WDR41, TTC28, SP3, KDM3A, SYNE1, CYP7B1, PHF20, FRS2, ANAPC4, NEK7, RTL8B, ZNRF2, TMEM131L, KANSL1, SCT, CELF2, BTF3L4, CAPZA2, MFAP3L, PPP6R2, TFDP2, HNRNPL, TBC1D14, TAFA2, MYH9, PDGFA, NRBP2, PARVA, LY6E, MAPKAPK3, ART4, CBFB, TCF7, SLC6A6, ZDHHC21, PTGES3, NAA35, ABCA9, F11R, PITPNM2, CCDC15, TRAT1, LETM1, RGS1, LRRC75A, ETFBKMT, ITGA8, TTI1, WDFY1, ELP1, HAAO, SPATS2, PLEKHA6, SYNE2, THNSL2, RBL1, AHDC1, C1S, REPS1, ABLIM2, RNF168, GPRC5A, SLC25A43, SLC19A1, ELMO1, GOLGA8O, UBE2F, ST3GAL1, ETS1, TTC19, ASB9, SMIM14, ANKMY1, PTPRO, PACS1, MRPS10, RARB, CUBN, DIDO1, CALCRL, PRR12, ALOX12, CNIH3, EGFR, CDK5RAP1, ANKRD44, FNDC3A, ZNF846, TXK, GPATCH2L, GBGT1, CD38, ERV3-1, SEMA5A, MICALL2, CTPS2, RSU1, DPP9, PLVAP, TSHZ2, LIPH, ZBTB7B, SYN3, ENTPD6, TRMT11, TMC7, FGF7, DERL1, DDX6, POC1B, NKAP, CAMKMT, DNM3, PIGZ, ATR, MAP3K2, HLF, ZNF611, ARHGAP26, CREB1, SMN1, FOXO1, FAM120AOS, MTDH, RUFY3, CPVL, BTBD9, CHD4, SLC20A2, PARN, DYNC2I1, CATSPERT, FAM110B, CFAP92, PSPC1, TRIM44, FBXL16, ZSCAN20, SMYD3, LYST, MTMR2, LPP, SDCCAG8, SETMAR, ABTB2, EMG1, FGD2, LMO3, SALL1, IL34, CPLANE1, PHTF1, HNRNPR, GPR173, FCGR2C, TRMT44, ZNF589, POM121, ZBTB38, C1orf159, NUP214, ABCF3, ZAP70, RPRD1A, MIER1, INTS9, PHACTR2, ANGPTL1, ARSG, LRP5, GOLPH3L, LAMA5, SCAF8, EFEMP1, FAM13A, RAB20, CDC14B, TTYH3, SLC23A2, GLRX2, EPSTI1, CACNA1D, CCDC188, AKNA, RBM47, ZNF706, BMP6, COX20, IL4R, MYH11, TLR1, ALS2CL, LPIN2, ZNF664, CSPP1, ARMCX4, WIPF1, LYN

Column: ADVS-12-2415384-s001.xls-key_diff_protein-ID
Genes (1165): ATP2B1, MACROH2A2, FTH1, HMGA2, EPHB4, VAT1, CABIN1, SMARCC2, PARP4, C7, HLA-DPB1, CLTB, INTS11, DNAH2, H2AC21, SLC4A1AP, HDDC3, CNOT2, TCEA2, SSBP3, DGKA, IFI35, MXRA7, WLS, ADH5, GTF2F2, AIF1L, KBTBD11, CNN3, HNRNPH3, TOM1L1, FBXO28, HEXB, UCK2, NINJ2, PDLIM4, GMPS, THOC5, NTAQ1, DBNL, HNRNPDL, LGALS3BP, RABAC1, TAF5, PARP2, EHD4, AGO1, PPIA, NCBP2, DDX24, SCARA3, PGGT1B, CSRP3, CUTA, SNRPB, NPNT, HBG2, HMBS, MSR1, RPL3, HLA-DPA1, H2BC21, SMG1, RPS15, SAP18, RPS4X, THRAP3, BRD4, ARHGDIA, LGALS1, COX7C, SF3B6, GCG, IBA57, COL16A1, RRP1B, CTBP2, BRD3, MSI1, MYL4, TWF2, IFIH1, RBSN, ANKRD17, HAPLN1, VAT1L, AMDHD2, PLPP3, TYMP, CDH5, RPS20, REEP5, SNW1, C1R, MIF, EXOSC8, NHERF2, ITPR3, RENBP, NUMBL, NLE1, NOL9, YTHDC1, RPS9, TFRC, LOXL3, TNN, HNRNPA0, DNAJC10, EIF4A3, GPX1, SRSF10, ADH4, SERPINA3, PSMB9, RABGGTA, RPS3A, SMIM13, CPXM2, GSTO1, BRIX1, PTGIS, PYGM, CCDC8, HBM, MEAK7, ORM2, FIBP, CBX5, CHP1, TOP3B, GM2A, ARID1A, PRKAR1B, NRBF2, MATN3, PPP1R12B, MMP2, DECR2, COL14A1, EP400, RNF14, AHSP, GTF2A2, SPTBN1, CDK2, COL15A1, NAV1, CBX1, LOXL2, CHLSN, QDPR, RPL36AL, JAGN1, HK3, SRSF2, FMOD, TAX1BP3, VAMP8, SEC62, SMAD4, PKM, P4HTM, PAG1, SAFB2, CERT1, RAPH1, DDX31, ACTN4, DOCK5, DCLK1, LUC7L, CPD, HMGCS1, TPD52, CD14, CRABP1, CHPF, TEX10, TPPP3, CFB, CDH3, FAM133A, IRS2, PRDX5, ATP1A3, SRGAP3, BLVRA, IDH2, EML2, FBP1, ALDH6A1, GRP, PTS, UGP2, IGF1, ADNP, NGDN, RCN1, EMILIN3, ASAP2, BTN3A3, VAMP3, NAXE, DHX8, RFC2, SOX5, EPB41, MCM7, SPIN1, PDXK, AHCTF1, SMC2, TAPBP, CNTN1, TAGLN2, OR1M1, DBI, WDR82, JAM3, COL12A1, RPS27, ITGA10, POLR2I, PDCD7, LSS, VAMP2, SESN3, LMAN1, STT3A, GALM, ERAP2, MICU1, PARP16, H2AC20, ATP5PF, RPS5, BIN1, IL13RA2, SOS1, RPL14, PON2, CMBL, PBRM1, EPYC, BUD31, GTF3C4, L1CAM, SCAI, FNDC3B, CHD3, TBC1D2, CPSF1, P3H3, CTSB, ALOX5, GPX4, HRG, PTK2B, RNF40, CILP, RIC8A, SPR, IMP4, MEST, WDFY1, PSMB7, PRRC2A, MCM6, SMC4, TRADD, WDR33, LRMDA, SLTM, PEX14, KIAA1671, ATP1B1, GYG1, HTATIP2, LGALS3, PAICS, OAF, CREBBP, CBR1, AGO3, GLRX, HDAC1, PCBD2, CD99, INTS13, NADK2, MPZL1, SRSF12, LIMD1, IL17B, EDIL3, HSPG2, KDM5C, UBE2L6, NME2, PHF6, A1BG, RBM12B, RPS2, SRSF6, CD81, RPL30, XAB2, PSIP1, TMTC3, THBS3, PHOSPHO1, TBC1D4, LSP1, LAP3, FKBP14, PPIB, TMEM65, MMP14, PSMB8, TRA2B, ERLIN1, GNG7, KIF21A, GGT7, GSDME, ITGAX, PSME3, TP53BP1, RAB31, RPS23, DPY19L3, IAH1, FGD4, KCTD15, TMED1, CHSY1, EPHB3, HBG1, COLEC12, SLC12A7, PRKAB1, MSN, AQR, RPL29, FLG2, ASAH1, GLYR1, SRCAP, RPL27, PMVK, PPP1R13L, HNRNPM, FBLIM1, PRP4K, PALM2AKAP2, GTF3C1, GC, TIMP2, TERF2, SNRPD1, MAGOH, CPXM1, SNRPA, FEN1, IGSF3, RBBP6, SFPQ, RPL23, RPS10, NDUFB8, STAT2, PGK1, TBKBP1, LYPLAL1, CCDC12, ROR2, TRIM2, SPTBN2, MTPN, LPIN3, YWHAZ, SMC3, NOL3, HPX, NAGK, STAG2, HP1BP3, CPN2, HSCB, DEK, POGLUT1, MCC, GALNT3, PSMB6, IFNL1, MATN4, C4BPA, CDC42EP5, SEC61B, GTPBP1, TMEM184C, RPL28, C9, ANOS1, ZC3H13, RIOK1, P3H4, LPAR1, SP7, MAD1L1, SNRPA1, NOP56, POFUT4, SUDS3, NID2, ATP6V1G1, ITGA1, HPF1, SRP9, PLG, SNCA, PELP1, PLEKHO2, CTBP1, LCP1, PTK7, WDR18, CTU1, LECT2, GBP2, TAP2, PAWR, EFEMP2, ACSL3, RPL38, THSD4, CHD1L, IGLL5, JDP2, SETMAR, IER3IP1, HINT1, LDB1, SLC16A1, AUTS2, RBM8A, RPS6KA5, SCARA5, SCCPDH, CXXC1, OPTN, GPX7, TRIL, EPM2AIP1, POLDIP3, ARHGEF37, HSPB8, SPTAN1, UBA7, SRSF1, MEN1, SERPINA2, DIAPH1, EZR, PRKCA, RHBDD3, SF3A2, PDCD4, TRIM10, DNAJC5, SNTB1, PNPO, DNM1, CHADL, MCM2, RCOR3, RBMX, CAV2, TRIM21, CSGALNACT1, NUTF2, STXBP6, RBM25, NFIA, FDFT1, CA1, GMEB1, NOP16, H3-4, NVL, RASIP1, SRPX2, FDXR, CNDP2, SH3PXD2A, RPL31, PCYOX1L, MVP, RPL4, NOTCH2, MED18, LMNB2, CKM, GPI, RPS11, INTS1, ACAN, NAMPT, GDI1, FUS, PDS5B, FGFR1, PEBP1, SEC14L2, PTPRD, SRSF9, MYO1C, COLGALT1, HDDC2, MYG1, PSMB5, VPS4A, TTR, PRXL2B, UXS1, PDK3, DSG2, KDM5B, C4A, B3GALT6, FKBP5, GPC1, MRPS6, FN1, RBM17, PSME1, HNRNPA1, RPL36A, S100A10, POLR2H, BCLAF1, PALM, WRNIP1, DDX50, ITPA, CXorf38, C1S, RPS28, ACIN1, RIOX1, PURA, CCNL2, PLSCR3, ADD2, TDP2, CD2BP2, HNRNPK, MTRES1, UGDH, ENY2, ATP1A2, LAMTOR5, ZC3H14, BZW2, ATP6V1C1, GSTA4, CAPG, THBS4, SAP130, CENPV, CTDSP1, FKBP10, TENM4, KIF23, NPEPPS, S100A6, DHTKD1, SAMD1, CPSF2, BAG3, SF3B1, RPS16, MYOF, SYPL1, PHYH, CBX3, C1QTNF1, CTSD, HIBADH, RPL8, RBM39, RBM12, SH3PXD2B, MCU, AHNAK, CD74, WBP2, DOCK11, NAT14, PHGDH, RABGGTB, CP, CDC37L1, TMSB10, FGG, INTS4, PCSK1N, ADARB1, P4HA1, PGAP1, NT5DC2, ZNF512, WHR1, FRZB, ANK2, ALDH5A1, NOG, GBP5, QPCTL, CHGA, CHD1, GPC6, PNN, RNH1, HLA-A, STK26, SMPD3, SERPING1, ZCCHC3, NT5DC1, FKBP9, EHD3, GCHFR, INTS5, SLC35F6, SPINDOC, NOLC1, CDC42EP4, DCX, MPRIP, PNP, RPL35A, CDYL, POFUT2, PCSK5, SMARCD3, ANXA4, APOA4, PPP4R1, CAST, CHPF2, FBLN7, PALLD, DCTN6, PDLIM5, HMGB2, MGLL, KIN, CSTB, ARHGAP32, SYAP1, SEC61A1, ARID2, PGAM2, H1-2, PALD1, MBD3, NONO, PPWD1, MYO18A, RAB3GAP2, RHEB, RNPS1, HSPA12B, MBD1, PPL, ALCAM, STMN1, GXYLT1, CIRBP, SNRPF, GNG2, CEMIP2, H2BC1, GLT8D1, HLA-B, ECM1, HLA-DQB1, ENDOD1, SERPINA5, CDC16, P3H1, NAPRT, RPL6, GBP1, CDK18, CRYAB, WNT5A, NDRG1, WDR36, IGF2BP2, CILP2, LOXL4, RAB6C, CDK11A, ERH, PSMB10, IGF2BP1, BMP1, PFN1, EDC3, CSTF1, SORBS3, MME, SEMA3B, CCDC186, H6PD, SLC35B2, TRA2A, IGF2BP3, COL2A1, ITGB3, APIP, RRM1, GHDC, UPF3B, AKR1B1, NLRX1, LDHA, MAD2L1, SSR4, TSTD1, SULT1A1, NAP1L5, SELENOH, HBD, RRM2B, CFI, IFIT3, RPL13A, DAD1, TPD52L2, ANXA1, CAB39L, MYL6, IFRD2, BCAP31, NMNAT1, MSH6, YES1, NIP7, HLA-C, H1-1, FUCA2, TBXT, TCAF2, RFLNA, RNPEP, SESTD1, SDK2, RPP25, ZNF648, AMPD3, RPS3, SMARCE1, GAPDH, NCAPD2, ITIH3, STX1B, PSAP, UHRF1, COMP, NAT1, TES, CAPN2, ACTBL2, DHX40, NKRF, AGTPBP1, SNRPB2, LGMN, TGM4, DUSP23, SPG21, RFTN2, MID1, RPL15, HNRNPA3, TAP1, RPL19, DPYSL2, RB1CC1, RBM3, MYL3, DKC1, PBX2, SLC8A3, MPI, CTNNA2, MRPS30, PARP14, CLEC3A, PLD2, RAPGEF5, DDX21, CLIC2, ORM1, MGAT1, SSRP1, LCMT1, ISYNA1, LYRM9, H2AZ2, SON, PLPBP, IGFBP7, MATN1, ACE, PDIA5, DHX32, SEMA3A, APCS, RBM6, RPS18, ITGA3, DNMT3A, MAP6, TPBG, PSPC1, PZP, ING4, RRAS, TMEM97, ADAMTSL4, FILIP1, MOV10, RPS6, VAMP7, NFIX, KRT18, ACSF3, ARHGDIB, RAB3B, SOD1, NUDT4B, GLT8D2, C6, LBR, DUSP3, CARM1, PRPF38A, STAT1, SEPTIN5, NELFE, FKBP7, NELFCD, MAPK4, HBQ1, GREM1, LIX1L, RPL21, THOC1, PREP, DHRS7, C2, MED17, NMI, HIRIP3, CTNNBL1, ATP6V1A, NCBP3, CRTAP, GAS2, SAA4, FGA, PDLIM1, FUT8, HBB, NPL, MIEN1, SDF4, NUP107, NUMA1, SPEN, C19orf33, PGRMC1, GPX8, VASN, ENPP4, VIT, RPS26, TMEM201, SIGMAR1, EXOSC7, WARS1, FN3K, CHST6, ZNF787, FN3KRP, GLG1, METTL24, C1orf35, TCF7, CORO1B, SATB2, PSME2, POLR2A, YEATS4, AGPAT3, GSTK1, EFNB3, CAVIN1, SS18, NT5C, SULT1E1, GXYLT2, PGLYRP2, SYNGR2, POLD1, DNASE2, TIMM8B, TRPV4, MEA1, UNC5C, NCALD, FXYD1, RAB32, BTN3A2, POGLUT2, MAP3K2, MCTS1, GCAT, RPL35, CYTH1, TENM3, HNRNPH2, IDI1, RPS29, TP53I3, CD9, ANXA9, CKAP4, NISCH, CPSF7, MAGT1, DR1, SNRNP70, IGFBP5, FAT4, EFS, LSAMP, NDRG2, PTGR3, RCC2, SUGP2, RBM26, METAP1, CPE, MAPT, ELP6, RPS14, PYCR1, SAFB, PNMA8A, CFH, RAC3, FKBP11, TSLIG1, DCHS1, PLOD1, BTN2A1, SNAP25, DMD, COL9A3, COL9A2, CASP1, ANGPTL1, QTRT1, PMF1, FLNA, CEP135, NCOA5, SURF4, UFC1, RBFOX2, GASK1B, LMNB1, SLC44A1, ARHGAP25, TBC1D8, MOCS2, EML1, MCM4, CGREF1, RBMX2, MYH10, COL23A1, PTGFRN, PEX16, CGGBP1, COL11A1, NUDT21, SERPINH1, MDC1, SORBS1, TUSC3, SMC1A, CTHRC1, TMA7, PON1, ELMO1, SDC2, APOL1, MRPL43, GPSM1, HMG20B, ZC3H11A, HLA-DRB5, RFC4, PHLDB2, MSANTD2, MORC2, DDX17, SF3A3, GINS4, ZNF326, TXNDC17, SNRPG, SRPX, RPL26, DSC2, MINDY1, CBX8, TPI1, DNAJB4, NFIC, RHOA, MRPL46, PPP1R8, MBLAC2, SCD5, ZNF414, DNMT1, FNBP1, CARD16, DRAP1, NKTR, PGM1, NCK1, HBZ, IGSF8, RCN3, H4C7, COL7A1, PKLR, NSDHL, MTHFR, SRSF4, PHLDA3, TF, MAPK8, ZMAT2, RNPC3, LIMA1, EFEMP1, DMAP1, HLA-DRA, HSPB1, PPP1R2B, GEMIN4, RPL34, HEATR6, GNAI3, SQSTM1, SYNJ2BP, EPS8L2, H2BC18, SLC1A3, EXOSC6, CDK1, WAPL, PHYKPL, SREK1, ERC1, WDR1, FTL, C3, SLFN5, ATP6V1E1, KIAA0930, LIN7B, IFI30, C8G, FGFBP2, FGF1, TCF3, PARP10, POLR1E, TCERG1, IFIT2, EPB41L3, SERPINB6, HBE1, KCTD12, ZNF789, H1-5, NSMCE4A, TOM1L2, THBS1, TOR4A, CYB5R1, ANXA2, EHMT2, CLIC1, DPYSL5, RNF185, PCDHGC3, FBN1, COL9A1, ARSB, CEP290, STK39, CAV1, FKRP, ABHD14B, CDV3, ENOSF1, CAPN6, DDT, RPS21, SIN3A, OBSL1, MKI67, MCM5, RBKS, AKR1B10, LMCD1, PHEX, SRSF7, MCM3, MPST, NIT1, HS3ST3A1, ARGLU1, CAP1, AFP, SOBP, CMTM4, C5AR1, LRRFIP1, SOD2, ICAM1, S100A11, MPPED2, GPX3, BPNT2, GSS, KERA, TMOD3, TCEA3, CEP128, COL27A1, WDR43, MEF2C

Column: ADVS-12-2415384-s002.xlsx-proteinGroups-Gene_names
Genes (280): ACTR2, RAB18, LUC7L2, VIM, STK38L, SNRPA1, RTN1, GOSR2, VCP, SERBP1, U2SURP, RPS29, MUC16, ATP2C1, GLG1, EPHX1, MYCBP, RPL34, STX5, RPS3, CYB5B, RBM10, FAM110B, PSMC5, PGRMC1, SRSF5, OBI1, VDAC1, RPSA, TUBB6, TOMM40, SYNGR2, RPL37, TMED9, PRMT5, RCN1, PRPF8, NUP210, RPS25, ATP5F1B, RPL28, LMNB1, PDIA3, PDE4DIP, RECQL4, NPM1, RPL8, VAPB, RPS18, SYPL1, CLNS1A, TRIM21, ATP2A2, CCDC83, DPM3, HSPA8, RPL12, TTC39B, PHB2, WDR77, RPS19, EMD, ATP5F1A, COQ5, PSMD6, DAD1, MATR3, SCFD1, RAB14, SF3B3, TCP11L2, ZYX, FAF2, TMBIM1, STT3A, CACNA2D1, RIOK1, RPS8, G3BP2, RPL3, GOLM2, ZMPSTE24, MFN2, SPCS2, ACSL3, DHCR24, PNN, HNRNPC, ARGLU1, RIPK3, SEC11A, HM13, PLEC, HMOX2, RBM17, EIF4B, CCDC50, XIRP2, VAMP7, CDC5L, REEP5, HNRNPA3, TM9SF2, ATL2, SDF4, HNRNPK, SCAMP3, RTN4, SPTBN5, NUCLEOLIN, TECR, PRPF6, RPL7, MYH9, RPS6, ALYREF, SNRNP70, LMAN2, RDH11, PPM1B, EBP, PRPF19, VDAC2, SCAMP2, HNRNPM, CWC15, TUBB, SARNP, RPN1, SEC62, BCAP31, MTCH1, GAPDH, RPL15, SECISBP2, SKIC2, STK38, CHP1, RPS16, TM9SF3, CRNKL1, RBMX, PFN1, HACD3, RPL23, PDIA6, RPL4, ATP6V1H, MGA, GOLM1, PPHLN1, RAB10, NSF, DHX9, ESYT1, PTGR2, SACM1L, ERH, CHD4, UBIAD1, RPL5, SAP18, FBLL1, CLTC, CAPZA1, CARM1, ATL3, NCLN, COL12A1, CYB5R3, GANC, PHF5A, RPL18A, B4GALT7, GAR1, ALG1, PRMT1, RPL10A, GPATCH11, TOMM70, EMC2, CEMIP2, HNRNPA1, POLDIP3, RPS20, FBL, SEC22B, CALR, TXN, REEP6, SF3B2, CSNK2A1, SPINDOC, PPIB, SNRNP40, RPL6, SNRPA, DHX15, TMED10, TMEM109, FAM3C, ZFPL1, HSPA5, SLC9B2, VAPA, SNRPD3, SF3B1, UBXN8, RAB7A, USP24, ILF3, RPS27, RIF1, RPL29, HACD2, RAB3B, TAB1, TOMM20, RPL13, VMA21, RDH14, PABPC1, CAMSAP3, RPN2, LRRC10B, H4C1, SPTBN2, RPS9, ACIN1, MAN1A1, EIF4A3, RPL27, SRRT, HNRNPL, RTN2, TMEM33, VDAC3, RPS3A, SNRNP200, TPD52L2, HUWE1, TMPO, SNRPD2, RPL21, DHCR7, BCLAF1, HNRNPA0, ZNF281, SHROOM3, DUSP12, MMGT1, RPL18, PFKFB3, EEF1B2, RPLP2, P4HB, RPS11, RFPL2, ENO1, HNRNPU, DDX5, LRRC59, RAB3A, THRAP3, RBM22, TMED2, BSG, H1-10, TRABD, CANX, FAM110D, SRSF9, RPL7A, HSPD1, U2AF1, LMAN1, OTUD4, ZNF697, NSDHL, PLRG1
